Source: Rummagene, which extracts columns of genes from supplementary tables. Genes are given as human symbols even where the study used another organism, and not in the table's order.

Genes (16): LYST, XIAP, SH2D1A, UNC13D, STX11, IL2RG, MAGT1, AP3B1, BLOC1S6, RAB27A, STXBP2, ITK, PRF1, CD27, BTK, STX3
Column: jitc-13-10-s001.docx-1-D30_G3-4_cytopenia

Genes (20): TP53, BAX, PMAIP1, BBC3, BCL2L1, CASP3, HRK, CASP9, CASP7, BIK, BCL2L11, MCL1, BOK, APAF1, BMF, BAD, BCL2, XIAP, BID, BAK1
Column: jitc-13-10-s001.docx-1-D90_CR

Genes (18): TNF, USP18, IRF5, JAK1, JAK2, SELL, IFNGR2, CD47, ALCAM, MX1, LGALS3, STAT3, IFNG, MX2, ICAM1, IRF7, STAT1, IFNGR1
Column: jitc-13-10-s001.docx-1-D90_CR_1

Genes (19): CD68, IL6, CCL2, PIM1, IL1A, CD163, CSF1R, IL1RN, IL18, IL17D, SLC11A1, CD80, IL16, IL27, CXCL8, RTP4, SIRPA, CD274, IL6R
Column: jitc-13-10-s001.docx-1-D90_CR_2

Paper: PMC12516986
